Paper: PMC8295330 (part 2 of 4)
Gene lists read by software from the paper's tables and supplementary files (Rummagene). Names were converted to human gene symbols, whatever the organism studied; row order is not kept.

Column: 41419_2021_4013_MOESM4_ESM.xlsx-RI-Unnamed_2
Caption: expressed genes (DEGs). A total of 1922 DEGs were identified (Fig. 6E and Table **S3**)  Table S3
Genes (2262): A1BG, AAAS, AACS, AAMP, ABCA2, ABCA7, ABCB6, ABCB8, ABCC10, ABCC3, ABCC5, ABCD4, ABCF3, ABCG1, ABHD11, ABHD14A-ACY1, ABHD14B, ABHD16A, ABHD17A, ABL2, ABTB1, ACAA1, ACAD11, ACAD8, ACAD9, ACADVL, ACBD4, ACCS, ACD, ACP2, ACP6, ACTB, ACTG1, ACTMAP, ACTR10, ACTR1B, ACTR3, ACVR2B, ACY1, ADA, ADAM17, ADAM8, ADAMTS1, ADAMTS10, ADAR, ADARB1, ADCK5, ADCY3, ADCY6, ADD1, ADGRB2, ADGRD1, ADGRE2, ADGRE5, ADM, AFTPH, AGER, AHCY, AIMP1, AK2, AKAP1, AKAP8L, AKIP1, AKNA, AKR1B1, AKR1C1, AKT1, AKT2, ALAD, ALDH16A1, ALDH3A1, ALDH3A2, ALDH3B1, ALG10, ALG9, ALKBH2, ALKBH6, ALS2CL, AMBRA1, AMD1, AMDHD2, AMT, AMZ2, ANAPC4, ANAPC5, ANKHD1-EIF4EBP3, ANKLE1, ANKRD11, ANKRD13B, ANKRD13D, ANKRD28, ANKRD54, ANKS3, ANKZF1, ANO7, ANO9, ANXA4, ANXA5, ANXA6, AP1G1, AP1G2, AP3B2, AP3D1, AP5Z1, APBA3, APBB3, APEH, APEX1, APTX, AQP3, AQR, ARAF, ARAP1, ARAP3, ARF1, ARF5, ARFGAP1, ARFRP1, ARGLU1, ARHGAP21, ARHGAP23, ARHGAP26, ARHGAP27, ARHGAP33, ARHGAP35, ARHGAP4, ARHGAP45, ARHGDIA, ARHGEF1, ARHGEF16, ARHGEF18, ARHGEF39, ARHGEF4, ARHGEF40, ARID1A, ARID5A, ARL16, ARL2, ARL6IP4, ARL8A, ARMC10, ARMC5, ARMH1, ARPC3, ARRDC1, ARRDC2, ARSA, ARSJ, ASAH1, ASB13, ASCC2, ASIC3, ASL, ASPG, ASPSCR1, ASXL1, ATAD3A, ATAD3B, ATAT1, ATF3, ATF4, ATG13, ATG16L1, ATG16L2, ATG3, ATG4B, ATG4D, ATG9A, ATOSB, ATP13A1, ATP13A2, ATP5F1D, ATP5MC1, ATP6AP2, ATP6V0B, ATPAF2, ATR, ATRIP, ATRX, ATXN2L, ATXN7L2, AUP1, AXIN1, B2M, B4GALNT1, B4GALNT4, B4GALT3, B9D1, BAIAP3, BAP1, BAX, BAZ2A, BBS1, BBS2, BCAM, BCKDHA, BCKDK, BCL2L11, BCL3, BCLAF1, BCS1L, BDH2, BDNF, BECN1, BEST1, BHLHE40, BICD2, BIRC3, BIRC5, BLTP2, BLVRB, BMAL1, BMI1, BOLA3, BPHL, BRAF, BRAT1, BRD2, BRD9, BRF1, BRIX1, BRMS1, BRPF1, BSDC1, BTBD3, BTF3, BTN3A1, BTN3A2, BTN3A3, BUD23, C14orf93, C19orf33, C1D, C1QTNF12, C1R, C1orf159, C1orf174, C1orf35, C21orf58, C2CD2L, C6orf136, C8G, C8orf33, C8orf58, C9orf72, CACNB3, CACTIN, CAD, CALCOCO1, CALM3, CAMK1, CAMKK1, CANT1, CAPG, CAPN1, CAPN10, CAPN12, CAPN2, CAPRIN2, CARD14, CARD19, CARD8, CARD9, CARM1, CARS1, CARS2, CASC3, CASKIN2, CASP1, CASP2, CASP4, CATSPER2, CBARP, CBLB, CC2D1B, CCAR2, CCDC125, CCDC14, CCDC157, CCDC159, CCDC180, CCDC24, CCDC28B, CCDC57, CCDC78, CCDC82, CCDC88A, CCDC88B, CCDC90B, CCDC9B, CCHCR1, CCNDBP1, CCNK, CCNL2, CCNP, CCS, CCT8, CD151, CD22, CD276, CD46, CD55, CD82, CD9, CDC23, CDC37, CDC40, CDC42SE1, CDCA2, CDCA3, CDCA5, CDCA7, CDIN1, CDIPT, CDK10, CDK11A, CDK16, CDK18, CDK2, CDK20, CDK4, CDK5RAP3, CEACAM19, CELSR2, CELSR3, CENATAC, CENPT, CENPV, CENPX, CEP131, CEP164, CEP170, CEP192, CEP350, CEP95, CERS2, CERS4, CERT1, CETN2, CFAP119, CFAP20, CFAP298, CFAP410, CFAP70, CFB, CHCHD5, CHCHD7, CHD1L, CHD4, CHD6, CHD8, CHID1, CHKB, CHMP2A, CHTF18, CHTOP, CIAO1, CIAO3, CIRBP, CIZ1, CKB, CLCN2, CLCN3, CLCN7, CLEC16A, CLIC3, CLK1, CLK3, CLK4, CLN3, CLPP, CLPTM1L, CLTCL1, CLU, CLUH, CNBP, CNKSR1, CNOT3, CNPPD1, CNST, CNTROB, COASY, COG2, COG4, COL1A1, COL4A1, COL7A1, COL9A3, COMMD3, COMMD4, COMMD7, COMTD1, COP1, COPA, COPG1, COPS3, COPS5, COPS6, COQ10A, COQ6, COQ8A, COQ8B, COX4I1, COX7C, CPAMD8, CPLANE1, CPNE1, CPNE2, CPNE3, CPSF1, CPSF7, CPT1B, CRACR2B, CRB3, CREB3, CREB3L4, CREBRF, CREBZF, CRELD1, CRIP1, CRIP2, CROCC, CRTC2, CSF1, CSK, CSNK1D, CSNK1G2, CSNK2A1, CSRP1, CSTPP1, CTC1, CTCF, CTDNEP1, CTNNB1, CTPS1, CTSA, CTSF, CTU2, CUEDC1, CUL9, CUTA, CWC15, CXCL2, CXCL3, CXXC1, CXorf38, CYB5A, CYB5D1, CYB5R1, CYB5R5, CYBA, CYP1A1, CYP27B1, CYP3A5, CYP51A1, CYTH2, DALRD3, DAP3, DAPK1, DARS2, DAXX, DBN1, DBNL, DCAF11, DCAF13, DCAF15, DCTN1, DCTN2, DCXR, DDB2, DDIT3, DDR1, DDX11, DDX17, DDX19A, DDX23, DDX24, DDX27, DDX39A, DDX39B, DDX3X, DDX41, DDX46, DDX47, DDX5, DDX51, DDX52, DDX55, DDX56, DECR2, DEDD, DEF8, DENND2B, DENND4B, DENND4C, DENND5A, DENND6B, DERL2, DERL3, DET1, DFFB, DGAT1, DGCR2, DGCR8, DGKA, DGKZ, DHPS, DHRS1, DHRS12, DHRS2, DHRS4L2, DHX37, DHX38, DHX57, DHX8, DIABLO, DKC1, DLG1, DLG3, DLG4, DMAC2, DMAP1, DMKN, DMTN, DNAH1, DNAJA3, DNAJB12, DNAJB2, DNAJC11, DNAJC2, DNAJC4, DNASE1, DNHD1, DNM1, DNMT1, DOCK6, DOCK9, DPAGT1, DPF1, DPH1, DPH7, DPM2, DPP3, DPP7, DPP9, DPY19L3, DRAP1, DRC3, DRC4, DRG2, DSN1, DTX3, DUS1L, DUS3L, DUSP28, DVL1, DVL2, DVL3, DXO, DYNC1H1, DYNC1I2, DYNC1LI1, DYNC2H1, DYNLL1, DYRK1B, E2F4, E4F1, ECH1, ECHDC2, ECI2, ECM1, ECSIT, EDC4, EED, EEF1A1, EEF1D, EEF2KMT, EEIG1, EFCAB12, EFCAB7, EFEMP2, EFHC1, EFNA1, EFTUD2, EGFL8, EGLN2, EHMT1, EHMT2, EIF1, EIF2A, EIF2B4, EIF2B5, EIF3B, EIF3D, EIF3G, EIF3M, EIF4A1, EIF4A2, EIF4G1, EIF4G2, EIF5, EIF5A, EIF6, ELAC2, ELF3, ELMO2, ELMOD3, ELOB, ELOVL1, ELP5, EMD, EME2, EMG1, EML2, EML3, EML6, ENDOV, ENO2, ENOSF1, EOGT, EPC1, EPCAM, EPN2, EPOR, EPS8L1, EPS8L2, ERBB2, ERBB3, ERCC2, ERCC3, ERLIN1, ERLIN2, ESPL1, ESRP2, ESYT1, ESYT3, ETHE1, ETV1, ETV4, EWSR1, EXOC3, EXOC3L4, EXOC7, EXOSC10, EXOSC2, EXOSC8, EXOSC9, EZH2, F11R, F12, FAAH, FADS3, FAF2, FAH, FAHD2A, FAHD2B, FAM133B, FAM135A, FAM219B, FAM234B, FAM241B, FAM3A, FAM50A, FAM76B, FAM86B1, FAN1, FANCA, FANCI, FARSA, FASTK, FASTKD3, FASTKD4, FBF1, FBL, FBRSL1, FBXL6, FBXL8, FBXO8, FBXO9, FBXW10B, FBXW5, FCHSD1, FCSK, FDX2, FDXR, FGFR1, FHIP2B, FIBP, FKBP2, FKRP, FLAD1, FLII, FLNB, FLOT1, FMNL1, FN1, FNBP1L, FOXP3, FRMD5, FSAF1, FSCN2, FSTL3, FTH1, FTSJ1, FTSJ3, FUS, FXR1, FXYD3, FXYD5, FZD6, FZR1, G6PC3, GABARAPL1, GADD45B, GAK, GALE, GALT, GAPDH, GBA1, GBP3, GCA, GCDH, GCGR, GDI1, GDI2, GDPD3, GET1, GET4, GFUS, GGA2, GGA3, GGH, GGNBP2, GGT1, GIGYF1, GINS4, GIT1, GLG1, GLS2, GLYCTK, GLYR1, GMIP, GMPPA, GMPPB, GMPR2, GNAS, GNB2, GNL3, GNPTG, GOLGA2, GON4L, GORASP1, GPAA1, GPAT3, GPAT4, GPATCH2L, GPATCH4, GPC1, GPD2, GPS1, GPS2, GPT, GRB7, GRINA, GRIP2, GRK2, GRN, GRSF1, GSDMB, GSDMD, GSS, GSTK1, GSTP1, GSTZ1, GTF2F1, GTF2H2, GTF2H2C, GTF2H4, GTF3C1, GTF3C2, GTPBP2, GTPBP3, GTPBP4, GUK1, H2AZ1, H3-3B, HACL2, HADH, HADHA, HAGHL, HARS1, HARS2, HAUS5, HAUS7, HAX1, HCFC1R1, HCN3, HDAC1, HDAC10, HDAC3, HDAC6, HDAC7, HDAC8, HDGF, HDLBP, HECTD3, HELLS, HELZ2, HEMK1, HEMK2, HERC5, HERPUD2, HEXA, HEXD, HFE, HGS, HIP1R, HIRIP3, HK1, HLA-A, HLA-B, HLA-C, HLA-DMA, HLA-F, HMBS, HMG20B, HMGA1, HMGN1, HMGN2, HMGXB3, HNF1A, HNRNPA1, HNRNPC, HNRNPH1, HNRNPH3, HNRNPL, HNRNPLL, HNRNPM, HNRNPU, HNRNPUL1, HOOK2, HPD, HPS4, HRAS, HSD11B1L, HSD17B4, HSDL1, HSF1, HSF4, HSP90B1, HSPA9, HSPE1, HSPG2, HSPH1, HTRA2, HTT, HYOU1, IBTK, ICAM3, IDH3A, IDH3B, IDI1, IFI16, IFI30, IFRD2, IFT122, IFT140, IFT172, IFT22, IFT27, IFT43, IFT80, IFT88, IGF2R, IGFN1, IKBKB, IL11RA, IL17RB, IL17RC, IL1B, IL2RG, IL31RA, IL32, IL6, ILF2, ILF3, ILK, IMP4, IMPDH2, ING4, INO80E, INPP5J, INPPL1, INTS11, INTS3, INTS6, INTS8, INVS, IPO4, IQCC, IQCK, IQGAP3, IRAK1, IRF3, IRF7, IRF9, ISCU, ISYNA1, ITFG2, ITGA3, ITGA5, ITGB1BP1, ITGB4, ITPRID2, ITSN2, IZUMO4, JAG1, JAK1, JMJD7-PLA2G4B, JMJD8, JTB, KANK1, KANSL2, KAT6B, KAT8, KATNB1, KAZN, KCNAB2, KCNN4, KCP, KDM2B, KDM3A, KDM3B, KDM5B, KDM5C, KHDC4, KIAA1217, KIAA1671, KIF22, KIFC2, KIZ, KLC2, KLF4, KLHDC2, KLHDC4, KLHDC9, KLHL21, KLHL35, KMT2D, KMT5C, KRI1, KRIT1, KRT15, KRT17, KRT18, KRT8, KRT80, KRTCAP2, KTN1, L3MBTL1, L3MBTL2, LAMA1, LAMB2, LAMP1, LARP1B, LARP4B, LAT, LCN10, LCN2, LDHD, LDLRAP1, LEMD2, LEMD3, LFNG, LGALS1, LGALS9, LIG3, LIMD2, LIME1, LIMS2, LIN37, LLGL1, LLGL2, LMF2, LMLN, LMNA, LMNTD2, LMTK1, LONP1, LPCAT4, LRCH4, LRP1, LRP8, LRRC41, LRRC46, LRRC57, LRTOMT, LSM7, LSR, LSS, LTA4H, LTBR, LTC4S, LUC7L, LYPD3, LYPLA2, LZTFL1, LZTR1, MACF1, MAD2L2, MAEA, MAF1, MAGED2, MAGIX, MAGOHB, MAMDC4, MAN2A2, MAN2B1, MAN2C1, MANBA, MANSC1, MAP1LC3A, MAP2K2, MAP2K7, MAP3K1, MAP3K12, MAP3K14, MAP3K6, MAP3K7, MAP4K2, MAP7D1, MAPK12, MAPK15, MAPK7, MAPK8IP3, MAPKBP1, MARF1, MAT2A, MAT2B, MATR3, MAU2, MBD1, MBD6, MBNL2, MBP, MCAM, MCM10, MCM3AP, MCM7, MCM9, MCOLN1, MCRIP1, MCRIP2, MCRS1, MECOM, MECR, MED1, MED12, MED13L, MED15, MED16, MED17, MED23, MED25, MED8, MEGF6, MEN1, METTL17, METTL23, METTL25B, METTL2B, METTL3, METTL4, METTL5, MFF, MFN1, MFSD2A, MFSD8, MGAT4B, MIB2, MICAL1, MICALL2, MICU2, MIF4GD, MIIP, MINK1, MITD1, MKNK2, MKRN1, MLF2, MLKL, MLST8, MLX, MLXIP, MLXIPL, MMAB, MMP11, MMS19, MMS22L, MOB2, MOCS2, MOGS, MOK, MORF4L1, MOSPD3, MOV10, MPDU1, MPHOSPH8, MPPE1, MPV17, MRNIP, MROH1, MROH6, MRPL2, MRPL20, MRPL23, MRPL28, MRPL4, MRPL49, MRPL52, MRPL55, MRPS18A, MRPS22, MRPS24, MRRF, MSH5, MSL1, MSL3, MSLN, MSRB1, MST1, MSTO1, MT1E, MT2A, MTA1, MTA2, MTCH1, MTF2, MTG1, MTHFD1, MTHFR, MTMR11, MTO1, MTUS1, MTX1, MUS81, MUTYH, MVD, MX1, MXD3, MXRA8, MYBBP1A, MYD88, MYEOV, MYH11, MYH7B, MYL6, MYL6B, MYO15B, MYO18A, MYO1G, MYO7B, MYO9B, MYRF, MZF1, NAA10, NAA25, NAA40, NAALADL1, NABP2, NACA, NADSYN1, NAGK, NAGPA, NAPA, NAPEPLD, NAPRT, NARF, NARS1, NAT9, NBEAL2, NBPF14, NBPF26, NBPF9, NCAPD2, NCAPG2, NCAPH2, NCK1, NCKIPSD, NCOR2, NDEL1, NDRG4, NDUFA10, NDUFAF7, NDUFB10, NDUFS2, NDUFS3, NDUFS7, NDUFV1, NECAB3, NECAP1, NECAP2, NEDD1, NEIL2, NEK8, NEK9, NELFCD, NELFE, NEURL4, NF1, NF2, NFE2L1, NFKB2, NFKBIA, NFKBID, NFKBIZ, NGDN, NGLY1, NICN1, NID2, NIF3L1, NIP7, NISCH, NIT1, NIT2, NKIRAS2, NKTR, NLK, NLRC5, NME3, NME4, NMRAL1, NNT, NOC3L, NOL11, NOL3, NOL6, NOL8, NOMO1, NONO, NOP16, NOP2, NOP53, NOP56, NOSIP, NOTUM, NPAS2, NPC1, NPEPL1, NPEPPS, NPHP1, NPHP3, NPHP4, NPIPA1, NPIPB4, NPR2, NPRL2, NR1H2, NR1H3, NR2C1, NR2C2, NR2C2AP, NR4A2, NRBP2, NSD1, NSMAF, NSMCE1, NSMF, NSUN5, NT5C, NT5C3B, NT5DC2, NUBP2, NUCB1, NUCLEOLIN, NUDT17, NUDT22, NUDT5, NUDT6, NUDT8, NUMA1, NUP160, NUP35, NUP54, NUP62, NUP85, NUP88, NXF1, OAZ1, OBSCN, OBSL1, OCEL1, OCIAD2, OGFOD2, OGG1, OGT, OPLAH, ORC2, ORMDL1, OS9, OSBPL2, OSBPL7, OSGEPL1, OST4, OTUB1, OTUD5, OXA1L, OXSM, P2RX4, P2RX6, P3H1, P4HA2, P4HTM, PA2G4, PABIR3, PABPC1, PABPC4, PACS2, PADI1, PAF1, PAK6, PAN2, PAPOLG, PAQR6, PARN, PARP1, PARP10, PARP9, PAWR, PAX6, PAXX, PBXIP1, PCBP2, PCBP4, PCCB, PCK2, PCNX2, PCSK4, PCSK7, PCYT1A, PCYT2, PDCD2L, PDCD6, PDE4A, PDE4C, PDE4DIP, PDHB, PDPR, PDXDC1, PDZD11, PDZD7, PEAR1, PELP1, PER1, PEX1, PFAS, PFDN5, PFKL, PFKM, PGAP1, PGAP2, PGAP3, PGGHG, PHAF1, PHB2, PHC1, PHF1, PHF12, PHF19, PHGDH, PHIP, PHKG2, PHLDB1, PHPT1, PI4KA, PIAS3, PICK1, PIDD1, PIGA, PIGH, PIGO, PIGQ, PIGS, PIGT, PIH1D1, PIK3C2B, PILRB, PIN1, PINK1, PIP4K2C, PIP4P1, PIP5KL1, PISD, PITPNM1, PITRM1, PKD1, PKD2, PKN1, PKP3, PLA2G4B, PLAGL1, PLCB2, PLD2, PLD3, PLEKHA1, PLEKHG3, PLEKHG4, PLEKHJ1, PLEKHM2, PLEKHN1, PLK2, PLK3, PLOD3, PLPBP, PLPP5, PLSCR1, PLSCR3, PLXNB1, PLXNB2, PLXNB3, PMEL, PML, PMM1, PMPCA, PNCK, PNISR, PNKP, PNP, PNPLA2, PNPLA6, PNPLA7, PNPO, PNPT1, PODXL, POFUT2, POGLUT2, POGZ, POLD1, POLE3, POLG, POLK, POLL, POLM, POLR1C, POLR2E, POLR2G, POLR2I, POLR2J3, POLR3C, POLRMT, POMGNT1, POMT1, POMT2, POP5, POR, PORCN, POU5F1, PPFIBP2, PPIA, PPIE, PPIL2, PPM1F, PPM1M, PPME1, PPOX, PPP1CA, PPP1R12C, PPP1R16A, PPP1R35, PPP1R8, PPP2R1B, PPP2R2A, PPP2R2B, PPP2R2D, PPP2R3B, PPP4C, PPP5C, PPT1, PQBP1, PRAME, PRC1, PRDM5, PREB, PREX1, PRICKLE3, PRICKLE4, PRIM1, PRKAG1, PRKAG2, PRKCSH, PRMT2, PRMT5, PRODH, PROSER3, PRP4K, PRPF31, PRPF39, PRPF40B, PRR11, PRR14, PRR5, PRRC2A, PRRT3, PRX, PSD4, PSMA1, PSMA4, PSMB10, PSMB4, PSMB8, PSMB9, PSMC1, PSMC3IP, PSMC4, PSMC5, PSMD10, PSMD11, PSMD12, PSMD13, PSMD2, PSMD4, PSMD8, PSME1, PSME2, PSRC1, PTBP1, PTCD3, PTCH1, PTDSS2, PTGES2, PTGR2, PTGS2, PTMA, PTPN18, PTPN21, PTPRF, PTPRM, PTPRS, PTTG1, PWP2, PWWP3A, PXDN, PYCR1, PYCR2, QKI, QRICH1, QTRT1, R3HCC1, RAB11FIP1, RAB24, RAB26, RAB34, RAB3IP, RAB4B, RABEPK, RABGGTA, RABGGTB, RABL6, RACK1, RAD17, RAD23A, RAD50, RAD51D, RAD52, RAD54L2, RAD9A, RALGAPA1, RALGDS, RAN, RANBP1, RANBP3, RANGRF, RAP1GAP, RAPGEF3, RASSF7, RAVER1, RBBP7, RBCK1, RBM25, RBM3, RBM33, RBM39, RBM41, RBM45, RBM5, RBM6, RBM8A, RBMX, RC3H2, RCCD1, REC8, RELA, RELB, RELL2, RELT, RENBP, REPS1, RETREG2, REV1, REX1BD, RFC5, RFNG, RGL2, RGL3, RGP1, RGS11, RGS12, RGS2, RHBDF1, RHBDF2, RHOC, RHOT2, RHPN1, RINL, RIOK1, RIOK3, RIPOR1, RLIG1, RMC1, RMND5B, RMP64, RNASEH2A, RNASEH2B, RNASEH2C, RNASEK, RND1, RNF123, RNF126, RNF167, RNF207, RNF213, RNF214, RNF215, RNF220, RNF40, RNF44, RNH1, RNPC3, RNPEPL1, ROMO1, RPAIN, RPAP1, RPGR, RPL10, RPL10A, RPL11, RPL13, RPL13A, RPL14, RPL17, RPL18, RPL18A, RPL19, RPL23, RPL28, RPL3, RPL30, RPL31, RPL37A, RPL38, RPL4, RPL6, RPL7A, RPL8, RPL9, RPLP0, RPLP1, RPP21, RPP30, RPRD1A, RPS10, RPS11, RPS13, RPS15, RPS15A, RPS16, RPS17, RPS18, RPS2, RPS20, RPS24, RPS26, RPS27, RPS27A, RPS27L, RPS28, RPS3, RPS4X, RPS6KB1, RPS6KB2, RPS6KL1, RPS7, RPS9, RPSA, RRAS, RREB1, RRM2, RRP12, RRP8, RSKR, RSRC2, RSRP1, RTF2, RTTN, RUFY1, RUSC1, RUVBL2, RWDD2B, S100A13, SAFB, SAMD4A, SAMD8, SAMD9L, SAMHD1, SAP30BP, SARM1, SART1, SASS6, SAT2, SBF1, SBNO2, SCAMP2, SCARB1, SCARB2, SCARF1, SCART1, SCHIP1, SCNN1D, SCRIB, SCRN2, SCYL1, SDC3, SEC13, SEC14L1, SEC14L2, SEC23A, SEC23B, SEC24C, SEC31B, SELENBP1, SELENOM, SELENOP, SELENOS, SEMA3B, SEMA4B, SEPTIN3, SEPTIN4, SEPTIN5, SEPTIN7, SERAC1, SETD4, SETD5, SETD6, SETDB1, SETMAR, SF1, SF3A2, SF3B1, SFI1, SFT2D1, SGCE, SGK1, SGSM2, SGSM3, SH2D3A, SH2D6, SH3BP2, SH3TC1, SH3TC2, SHFL, SHISA5, SHKBP1, SHMT2, SHPRH, SIDT2, SIGMAR1, SIPA1, SIRT2, SIRT6, SIRT7, SKIC2, SKIC3, SKIL, SLAIN2, SLC10A3, SLC11A1, SLC12A4, SLC16A3, SLC17A9, SLC20A1, SLC22A5, SLC25A1, SLC25A11, SLC25A3, SLC25A37, SLC25A39, SLC25A45, SLC26A6, SLC27A1, SLC29A1, SLC2A11, SLC2A3, SLC2A4RG, SLC2A6, SLC33A1, SLC33A2, SLC35A5, SLC35B1, SLC35H1, SLC37A4, SLC38A7, SLC39A9, SLC3A2, SLC41A3, SLC44A2, SLC47A1, SLC48A1, SLC4A11, SLC4A2, SLC50A1, SLC52A2, SLC5A6, SLC66A1, SLC6A8, SLC6A9, SLC75A1, SLC7A6, SLC7A6OS, SLC9A5, SLC9A6, SLU7, SLX4, SMARCB1, SMARCC2, SMARCD3, SMARCE1, SMIM15, SMOX, SMPD4, SMTN, SMYD2, SNAP23, SNRNP25, SNRPA1, SNRPE, SNX15, SNX17, SNX21, SNX27, SOCS2, SOD2, SORBS3, SPACA6, SPAG4, SPAG5, SPAG7, SPATA20, SPATA7, SPECC1L, SPEG, SPG7, SPHK1, SPIN3, SPINT2, SPNS2, SPRYD3, SPSB3, SPTAN1, SRA1, SREBF1, SREK1, SRP14, SRRM1, SRRM2, SRSF1, SRSF4, SRSF5, SRSF7, SSB, SSBP4, SSH3, SSR2, SSR4, SSRP1, SSX2IP, ST3GAL1, ST7L, STAB1, STARD3, STARD3NL, STARD9, STAT2, STAT5B, STAT6, STIL, STING1, STK11, STK16, STK40, STMN1, STOML2, STRA6, STRADA, STRN4, STUB1, STX10, STX16, STX18, STX4, STXBP2, SUGP2, SULF2, SUN1, SUN2, SUOX, SUPT6H, SUPT7L, SUSD2, SYMPK, SYNE1, SYNE2, SYNM, SYVN1, SZT2, TAB3, TACO1, TAF15, TAF1C, TAF1D, TAF6, TAF9B, TAMM41, TANC1, TAP1, TAPBPL, TARDBP, TASOR2, TATDN1, TBC1D10A, TBC1D20, TBC1D25, TBCA, TBCE, TBK1, TBL3, TCAIM, TCEA2, TCEAL4, TCF25, TCF3, TCIRG1, TCOF1, TDRKH, TECR, TEDC2, TEFM, TEPSIN, TERF2, TFAP2A, TFAP4, TFR2, TGFB1I1, TGFBI, TGOLN2, THADA, THAP7, THOC1, THOC6, THOP1, THUMPD1, TIAL1, TIMCC, TIMELESS, TIMM10B, TIMM17B, TIMM21, TINAGL1, TINF2, TJAP1, TJP2, TKFC, TLE2, TLN2, TM4SF1, TM7SF2, TMC6, TMED9, TMEM106A, TMEM107, TMEM116, TMEM120A, TMEM138, TMEM141, TMEM147, TMEM150A, TMEM161A, TMEM175, TMEM184A, TMEM205, TMEM208, TMEM214, TMEM218, TMEM222, TMEM234, TMEM25, TMEM250, TMEM259, TMEM33, TMEM41B, TMEM52, TMEM79, TMEM80, TMEM8B, TMEM91, TMEM94, TMSB4X, TMTC4, TMUB2, TMX2, TNFAIP2, TNFRSF10B, TNFRSF14, TNK1, TNRC6A, TNS2, TNS3, TOGARAM2, TONSL, TOP3B, TOX4, TP53, TPCN1, TPM1, TPM2, TPM3, TPM4, TPP1, TPP2, TPR, TPT1, TRA2A, TRABD, TRAF4, TRAPPC2L, TRAPPC4, TRAPPC6B, TRIM16, TRIM21, TRIM27, TRIM28, TRIM33, TRIM41, TRIM45, TRIM66, TRIP10, TRIP6, TRMT1, TRMT112, TRMT13, TRMT2B, TRMT6, TRMU, TRNAU1AP, TROAP, TRPM4, TRPM7, TRPT1, TRPV1, TSC1, TSC2, TSEN2, TSEN54, TSLIG2, TSLIG3C, TSNAXIP1, TSPAN1, TSPAN17, TSPAN31, TSPAN4, TSPYL2, TTC12, TTC14, TTC19, TTC23, TTC3, TTC31, TTC5, TTC8, TTLL3, TUBA1A, TUBA1B, TUBA4A, TUBB6, TUBGCP4, TUBGCP6, TXNDC12, TXNRD2, TYMP, U2AF1L4, UAP1L1, UBA5, UBA52, UBC, UBE2D3, UBE2Q1, UBE2T, UBE2V1, UBE3A, UBL5, UBQLN1, UBR1, UBXN1, UBXN11, UBXN4, UBXN6, UCK1, UCKL1, UGP2, UHMK1, ULK2, ULK3, UNC119, UNC13D, UNC45A, UNC50, UNC93B1, UPF1, UQCRC1, UQCRQ, URM1, UROD, USB1, USE1, USF2, USP11, USP14, USP15, USP16, USP2, USP20, USP34, USP39, USP42, USP5, UVSSA, VAMP1, VARS1, VARS2, VASH2, VCP, VDAC2, VEPH1, VIM, VMA12, VPS13B, VPS13D, VPS16, VPS26C, VPS28, VPS37A, VPS51, VPS52, VWA5A, VWA7, WAC, WBP1, WDR11, WDR12, WDR13, WDR19, WDR24, WDR45, WDR46, WDR48, WDR55, WDR6, WDR73, WDR74, WDR81, WDR83, WDR90, WDTC1, WHR1, WNT10B, WRAP53, WWP2, XAB2, XPNPEP1, XPO1, XPOT, XRCC1, YBX2, YBX3, YDJC, YIF1A, YIF1B, YIPF3, YJU2B, YPEL4, YWHAB, ZBED11, ZBTB17, ZBTB21, ZBTB35, ZC3H11A, ZC3H14, ZC3H18, ZCCHC8, ZDHHC12, ZDHHC13, ZDHHC4, ZDHHC5, ZFAND1, ZFAND2B, ZFC3H1, ZFP69B, ZFPL1, ZFYVE19, ZFYVE26, ZG16B, ZGPAT, ZKSCAN1, ZMIZ2, ZMYM2, ZMYM3, ZMYM5, ZNF10, ZNF12, ZNF160, ZNF181, ZNF226, ZNF232, ZNF248, ZNF264, ZNF266, ZNF276, ZNF3, ZNF300, ZNF311, ZNF317, ZNF333, ZNF34, ZNF383, ZNF419, ZNF438, ZNF446, ZNF517, ZNF593, ZNF598, ZNF653, ZNF655, ZNF692, ZNF7, ZNF714, ZNF76, ZNF789, ZNHIT6, ZSCAN25, ZSWIM7, ZSWIM8, ZWINT, ZYX
